Paper: PMC6794285
Source: Rummagene, which extracts columns of genes from supplementary tables. Genes are given as human symbols even where the study used another organism, and not in the table's order.

Column: 41467_2019_12435_MOESM3_ESM.xls-Supp_Data_2-Unnamed_10; 41467_2019_12435_MOESM3_ESM.xls-Supp_Data_2-Unnamed_30; 41467_2019_Article_12435.nxml--Gene
Caption: prioritize the candidate genes: (i) mutation intolerance (pLI score > 0.84 and RVIS% < 3**2**)  Supplementary Dataset 2
Genes (57): YTHDC1, SPAG9, BIRC6, CSDE1, FAM91A1, KDM4B, BRSK2, UBR3, GGNBP2, RAPGEF4, NFIB, HECTD1, RELN, GABRB3, CUL1, SMARCC2, BLTP2, ATP1A1, PRPF40A, UBAP2L, PCSK2, STXBP5, NCKAP1, EP400, CUX2, DSCAML1, SMARCE1, ERBIN, XKR6, UNC79, NRXN1, UBR5, SPTBN1, BAZ2B, ADGRB1, TRIO, NBEA, DIP2C, SKI, DST, TRIM37, GRIA2, TANC2, RALGAPB, BRWD1, SHANK2, NFIA, ZNF462, CIC, FBXW11, DIP2A, RANBP2, DOT1L, GRIN2B, NF1, USF3, ELAVL2

Column: 41467_2019_12435_MOESM4_ESM.xls-Supp_Data_3-Unnamed_6
Caption: (ACGC) cohort. We detected three LGD mutations: a de novo splice-site mutation in TANC2 (NM_025185.**3**)  Supplementary Dataset 3
Genes (14): FBXW11, CUX2, UBR3, ELAVL2, SMARCE1, ATP1A1, RAPGEF4, DSCAML1, TANC2, ZNF462, UBR5, UBAP2L, SPTBN1, FAM91A1

Column: 41467_2019_12435_MOESM2_ESM.xls-Supp_Data_1-Unnamed_10
Caption: We reanalyzed WES data from **1**  Supplementary Dataset 1
Genes (439): CSNK1G3, NFIB, HNRNPAB, CPEB2, ADAM33, BNIP1, IL3, FLG, NOTCH1, P2RX5, DHX29, OTUD4, OGN, DSCAM, SCNN1D, PPP2R5D, PSD3, WDFY3, DYNC2I1, PPP1R3C, DOCK10, WDR62, BST2, TTC7A, PHOX2B, USH1C, AMBP, DDX50, LMX1A, KANK1, WDR33, LRP2, CTNNB1, DLL1, SAMM50, NCKAP1, IFT88, RAI1, DHX15, ASCC3, FCRL6, DST, KATNAL2, MUC5B, L1CAM, AKAP9, NAXD, MED13, GRAMD2A, MOV10, KLHDC10, TRIM17, SLC38A3, ACTL7A, SIK3, PLOD1, PHF21A, SPAG9, PHF2, RMDN2, C10orf90, FAM8A1, IQGAP2, ARHGAP5, ZWILCH, PABPC1L2A, SDHA, NUAK1, PINK1, TEX2, JMJD1C, IFI30, PLEKHO1, CTNNA3, GIGYF2, KRT85, TCF12, RAD52, PER2, LRRC31, AMOTL1, ADRM1, NUDT17, PCSK6, REXO1, KDM5B, MED13L, RO60, LARGE2, NFIC, FAM168B, ATRX, ZMYND11, NFE2L3, BRCA1, INSRR, COL6A6, LZTR1, IZUMO1, AGPAT3, FRYL, SORBS1, LMTK3, SUCLG2, MYH2, NR3C2, SPTBN1, STAG3, REEP2, H1-8, PCOLCE, CSRNP2, SPINK5, TOP6BL, CLVS2, SCAMP2, FREM3, OR4M2, CFAP410, SPEN, TELO2, CSNK1D, SKA2, VPS13A, MPHOSPH8, NXPE4, RIMS1, DPP4, GLI2, VIPAS39, OR52M1, TUSC1, GIGYF1, PFKFB2, AFM, PHF10, SCIN, ECE1, NAV3, DNAH5, UBR5, TRIP12, ZNF407, YIF1A, PRSS38, ZP1, ADCY9, PABPC1L2B, GBA2, ENTR1, ODAD1, TM4SF19, ADGRB1, DVL3, LARP4B, IARS1, BCAR3, ASAH2, ACOX2, ZNF230, UBR3, HNRNPD, MFRP, METTL26, ELAVL2, ECM2, FCRL3, ERI2, CASP8AP2, COL5A3, SPATA13, CBX4, MICAL2, TPRA1, OR10Z1, CMPK2, LRRC75B, BRF2, SYNGAP1, NCKAP1L, PNPLA7, USP28, PCOLCE2, UNC80, KDM6B, CCPG1, UNC79, ZNF354A, PIPOX, NCOA4, SH3GL1, DOCK1, C5, CIC, MLANA, BCL2L11, NSL1, FARP1, SPDYC, EBI3, CHD2, POLR2B, CDC42BPB, TMEM126B, PAX5, GARIN6, LRFN2, FER1L5, OLFM3, ANKRD55, PSMD12, SELP, SPMIP3, FBH1, MORC3, CDK14, UGT1A5, TCF7L2, SERBP1, USP29, CILK1, DHX37, LRTOMT, RUNDC1, NAT1, ARVCF, ANK2, STARD9, DYRK1A, CSMD2, ZNF853, CC2D1A, TNRC18, MYO1E, MEGF6, RAPGEF2, IGSF3, OR2T10, RB1CC1, ZDHHC11, ZNF614, KLB, ATP1A1, C11orf24, TECTA, NRXN1, PARD3B, STARD10, TMEM39B, CAPN8, EPB41L3, JAKMIP1, FOXP1, TBC1D23, CRLF2, ASIC3, PPM1D, MEMO1, MYO7B, FAM91A1, TNRC6B, RPAP1, RNF20, SLC25A6, RABGEF1, ARID1B, TNFRSF8, CAVIN2, CCDC87, MTUS1, CSTF2T, RAD21L1, YTHDC1, DDX3X, SART3, ARHGAP30, GRIN2B, SCP2, RSRC1, BTBD9, CEP290, TMTC2, NLRP7, KLHL21, NIN, NAA20, VSIG4, CACNA2D3, ITM2C, PCDHA13, RANBP2, MDN1, RIPPLY1, OR6B2, SCUBE2, SLC39A5, ZNF598, NFKBIL1, RP1L1, GOPC, TYW5, HOXD1, CENPN, CUL3, SLFN11, XKR6, KIF21A, MX2, MYO18A, EPHB2, FN1, TTLL5, CIT, KAT2B, LRP6, KMT5B, VCP, INTS6, NAPRT, APBB1, ASH1L, NUDT4, PCDHGA11, SLC6A8, OSBPL8, EFCAB5, CACNA1H, ANKRD11, POP5, ZNF774, KAT6A, TTN, STAM, EPM2AIP1, SCN2A, CHD8, CSDE1, EIF2AK2, PTK7, ARHGAP21, TSPAN17, CTCF, THSD7A, CERS2, KIAA0232, DHX57, ZFHX3, MYH10, SLC25A39, CHD1, TENT5C, PIK3CG, AK1, ESRP2, STAMBP, TMC1, WNT9A, ELOVL3, TYRP1, GALNT18, BTN1A1, SYTL3, BCL11A, ACACB, NFIA, S100G, CDC23, TBL1XR1, CYRIA, SHANK2, KMT2E, GIMAP8, ADAMTS9, ADAM18, SCYL1, DOCK4, LSS, TERF2, ADARB1, LRRFIP1, PTPN13, PRSS3, NEDD9, DOCK2, UBAP2L, CPD, CEP83, DIP2C, PTPN3, ANO5, CTTNBP2, SCOC, CHN2, TOR1AIP2, FBXW11, UBN2, SMAD5, NF1, DOCK5, EIF3G, BLTP2, IL17RA, MAPK8IP1, RNF146, CYP27C1, RNF38, DSCAML1, POGZ, ANO9, ANKFN1, TANC2, NBPF9, ATP1B1, TSPAN4, GOLGA5, WWC2, SNAP91, ATP6V1D, SUFU, DIP2A, PDS5A, NMT1, RAB2A, ZFYVE26, WAC, ATP10D, ZNF468, DRC5, CDAN1, MTHFS, MRPL48, THAP5, CCDC171, MAP3K14, CERS4, PHF7, GNB1L, ZNF490, DSG3

Column: 41467_2019_12435_MOESM2_ESM.xls-Supp_Data_1-Unnamed_28
Caption: We reanalyzed WES data from **1**  Supplementary Dataset 1
Genes (436): PPP1R3C, FBXW11, GBA2, CPD, DNAH5, KLHDC10, MED13, HNRNPAB, NAXD, WDFY3, NAV3, DHX57, PNPLA7, MICAL2, IARS1, CYP27C1, PLEKHO1, PHF7, KDM5B, CAVIN2, NAA20, CERS4, RMDN2, C5, MLANA, GIGYF2, STAG3, TNRC6B, SELP, PABPC1L2A, CSNK1D, IFI30, ARHGAP30, RNF38, STAMBP, ADCY9, DIP2C, TTN, SERBP1, SLFN11, H1-8, MORC3, ATP6V1D, PAX5, DSG3, WWC2, OTUD4, OGN, RPAP1, NFIA, LARGE2, ADAM33, AMBP, VSIG4, PHF10, KIF21A, IL17RA, FOXP1, FCRL6, SUCLG2, ANO9, UNC80, TMEM126B, TBL1XR1, LMTK3, EFCAB5, PARD3B, SCIN, MYO7B, NFE2L3, ELOVL3, HOXD1, UBN2, PCDHA13, ZNF853, BCL11A, PHOX2B, ESRP2, UBR3, ASCC3, PHF2, ADAMTS9, IFT88, VIPAS39, FREM3, ZDHHC11, SIK3, PCSK6, MAP3K14, SPDYC, SCYL1, RAI1, VCP, SLC25A39, STARD10, MTUS1, L1CAM, NFKBIL1, EIF2AK2, BST2, PRSS3, PCOLCE2, CSDE1, EPHB2, ARHGAP21, SHANK2, NMT1, NUAK1, MED13L, NAT1, DYRK1A, SNAP91, ZNF614, RIMS1, CSMD2, SKA2, BCAR3, GOPC, SLC38A3, DOCK4, DSCAML1, NFIB, NXPE4, SPATA13, SCN2A, BRF2, USH1C, SCAMP2, ADGRB1, CIT, NEDD9, VPS13A, NR3C2, LRRC75B, ZWILCH, TCF12, RABGEF1, TNFRSF8, SART3, NAPRT, ODAD1, FCRL3, BTBD9, C10orf90, CACNA1H, PDS5A, SPAG9, DDX50, AK1, RAPGEF2, DHX37, PSMD12, ANKRD11, PTK7, NSL1, EIF3G, RAD21L1, COL5A3, KMT2E, CASP8AP2, CFAP410, KMT5B, CEP290, PFKFB2, RNF146, MOV10, ANO5, ZNF407, TMTC2, SAMM50, KANK1, OR52M1, OLFM3, WNT9A, JAKMIP1, CYRIA, TYRP1, ZNF774, MEGF6, DVL3, MYH2, ATP10D, SLC39A5, GIGYF1, SYNGAP1, IQGAP2, TEX2, RB1CC1, SCUBE2, LRRFIP1, AFM, TMC1, TELO2, LRFN2, NIN, LRP2, GNB1L, MEMO1, KATNAL2, PCDHGA11, ANK2, CHD1, PHF21A, GIMAP8, PINK1, WDR33, SDHA, EPM2AIP1, C11orf24, MYH10, EBI3, ACACB, OR10Z1, DHX15, DPP4, RANBP2, IL3, ZNF490, ITM2C, SCP2, GRIN2B, CPEB2, MFRP, DST, HNRNPD, BRCA1, PLOD1, MDN1, CILK1, WDR62, TOP6BL, ARVCF, DSCAM, NCKAP1, RNF20, RAD52, SCNN1D, XKR6, KLHL21, ARID1B, CHN2, TTC7A, S100G, CACNA2D3, STARD9, RUNDC1, SORBS1, GRAMD2A, SMAD5, CSNK1G3, CDAN1, TMEM39B, MYO18A, PTPN3, GALNT18, IZUMO1, ANKFN1, DRC5, ASH1L, CHD2, JMJD1C, INTS6, CHD8, PIK3CG, DOCK2, ZP1, STAM, CLVS2, YIF1A, TENT5C, IGSF3, ATP1A1, AMOTL1, REEP2, USP28, FER1L5, ACOX2, PIPOX, POLR2B, TPRA1, CDK14, PCOLCE, FAM91A1, OSBPL8, LZTR1, BCL2L11, TANC2, CC2D1A, MPHOSPH8, TNRC18, SLC6A8, CSRNP2, ACTL7A, GLI2, ADAM18, PPP2R5D, ADRM1, LARP4B, CCDC171, DOCK5, RAB2A, APBB1, KIAA0232, ATP1B1, ENTR1, PRSS38, DDX3X, PSD3, RP1L1, NLRP7, ERI2, FAM8A1, TBC1D23, SPMIP3, TCF7L2, METTL26, DYNC2I1, TSPAN17, CTNNA3, FBH1, FN1, MUC5B, UNC79, CEP83, TSPAN4, TTLL5, AKAP9, FRYL, GARIN6, PPM1D, LRRC31, AGPAT3, NCOA4, KLB, FAM168B, TOR1AIP2, PABPC1L2B, CDC42BPB, NF1, LRP6, RO60, POP5, CBX4, TM4SF19, KDM6B, LRTOMT, ZNF230, ZNF354A, GOLGA5, CSTF2T, CTTNBP2, NOTCH1, WAC, SLC25A6, KRT85, TECTA, FLG, FARP1, NCKAP1L, TRIP12, THSD7A, KAT6A, COL6A6, LMX1A, TRIM17, ATRX, ZNF468, NRXN1, P2RX5, INSRR, UBR5, UBAP2L, CENPN, MYO1E, TERF2, DIP2A, CIC, USP29, NFIC, POGZ, LSS, REXO1, ELAVL2, BNIP1, SPEN, SYTL3, OR6B2, CDC23, ZMYND11, KAT2B, YTHDC1, SCOC, DOCK10, BTN1A1, CTCF, MAPK8IP1, CERS2, CCPG1, EPB41L3, CCDC87, CRLF2, RSRC1, ZNF598, TYW5, NUDT4, SH3GL1, PTPN13, ECE1, OR2T10, THAP5, SPTBN1, PER2, SUFU, BLTP2, DHX29, NUDT17, ASAH2, DOCK1, OR4M2, CMPK2, MRPL48, SPINK5, ZFYVE26, CTNNB1, MX2, TUSC1, RIPPLY1, ASIC3, ECM2, ARHGAP5, ANKRD55, CUL3, CAPN8, DLL1, ADARB1, ZFHX3
